Paper: PMC11162446
Gene lists read by software from the paper's tables and supplementary files (Rummagene). Names were converted to human gene symbols, whatever the organism studied; row order is not kept.

Column: 41598_2024_Article_63896.nxml-Table_1-mRNA
Genes (10): MMP2 SNAI1 HTR2B ZEB1 ITGAV CCND1 CDH2 VIM GAPDH ITGB1
